Source: Rummagene, which extracts columns of genes from supplementary tables. Genes are given as human symbols even where the study used another organism, and not in the table's order.

Genes (5): DIO2 DIO3 MT-ND1 MT-ND2 MT-ND3
Column: IJO-70-1795.nxml--Trial

Paper: PMC9333039
